Paper: PMC10915378 (part 1 of 2)
Gene lists read by software from the paper's tables and supplementary files (Rummagene). Names were converted to human gene symbols, whatever the organism studied; row order is not kept.

Column: GBB-23-e12879-s002.xlsx-CAE-humanGENE
Genes (313): AARSD1 ABCA2 ABCB10 ACADS ACHE ADGRG3 ALG10B ANKRD28 ANO4 ANXA3 ANXA6 ARHGAP30 ARHGAP6 ARV1 ASB16 ASF1B ATP6V1F ATXN7L3 B3GAT1 B4GALNT4 BARX1 BET1L BHMT BRCA1 BRWD1 C19orf33 CAAP1 CBS CCDC180 CCDC190 CCDC69 CCDC92 CCNJL CCT3 CCT6B CFAP418 CHP2 CHRDL2 CIMAP1A CLIC3 CNRIP1 CPLANE2 CPNE8 CRADD CRISP2 CRYZL1 CUEDC1 CUTC CYB561D2 CYP2U1 CYRIB DDR2 DEFB135 DEFB136 DFFB DGLUCY DIABLO DIRAS2 DNAJB6 DONSON DPP10 DPYD DRC11 EBAG9 EIF4G2 EMSY ERI1 FAM20A FAM89A FANCL FBXO22 FBXO42 FJX1 FSD2 G6PC3 GABRA4 GCLM GEMIN7 GK GLMP GLRX GNB5 GPI GPLD1 GSTO1 GSTO2 HCAR1 HCAR2 HCAR3 HDAC5 HDGF HECW2 HEXB HEYL HHIPL1 HINT3 HMGN1 HNRNPK HNRNPLL HPCAL4 HPSE2 HROB HS3ST3B1 HSDL2 HSF2 HSPA8 HYAL2 HYAL3 IFNG IFRD2 IGFBP7 IGSF21 IL1RAP INS INTS9 IQCJ ISG20L2 ITPRIP JMY KCNH4 KCNJ10 KCNK6 KCNN2 KCP KDM1A KDM4C KIAA1210 KIAA1549 KIF27 KIFBP KLF2 KLHL1 KLK4 KNCN KPTN KRABD3 KRT1 KRT2 KRTAP7-1 KRTAP8-1 LACTBL1 LARP7 LCOR LDLRAD3 LIG3 LRFN5 LRP12 LRRC4 LRRC47 LRRK2 LRTM1 LSMEM2 LZTFL1 MACF1 MAIP1 MARCHF3 MAX METTL25B MKLN1 MLEC MMAB MRPL24 MRPS33 MRS2 MSI2 MSRA MYO16 NAA80 NAGPA NAPA NBR1 NCAPG NCKAP5L NDUFAF6 NFKBID NIM1K NKAPL NPAS1 NPHS1 NPRL2 NRG4 NT5C1A NT5DC3 OOSP2 OR2B6 OTOL1 OXCT1 PABPC4 PAQR6 PAXX PCDH18 PCDHGC3 PCDHGC4 PCDHGC5 PDCD2L PDE6C PER3 PFKFB4 PGBD1 PHF20 PHOX2B PIAS4 PITPNM3 PKIB PKN3 PLAA PMS1 POFUT2 POLR3B PRIM1 PRKACA PRKAR1A PRKCA PROSER3 PSMC6 PSMD13 PSMG1 PTGDS PTGES3L PTGES3L-AARSD1 PTPDC1 PTPRF QNG1 RAB3D RAP1GAP RASSF1 RBM39 RBMS1 RDH10 REDIC1 RFFL RGS6 RIC8A RIMS4 RIT2 RMI1 RND2 ROMO1 ROR1 RPL7 SCAF8 SEC11A SEMA3B SENP1 SERINC1 SH3BP1 SIRPA SIRT3 SLC2A13 SLC6A2 SLC9A2 SMG5 SMLR1 SND1 SPAG4 SPINT2 SPMIP1 SRSF1 ST3GAL4 STYX SYAP1 TAF8 TANC1 TCF4 TEX101 TEX46 TFB2M TGFBRAP1 THSD7B TLL2 TMEM106A TMEM115 TMEM79 TMUB2 TPCN2 TRMT11 TRPC7 TSACC TSPAN32 TTC13 TUSC2 TVP23B TXNRD1 UBA2 UBE2D3 UBE2U UFSP1 UNC119B USF1 USH1C UTS2 VAT1 VEZF1 VHLL VPS33A VRK2 WDSUB1 WHAMM WTIP XKR6 YIF1B ZC3H11A ZC3H12C ZDHHC12 ZER1 ZMYND10 ZNF277 ZNF420 ZNF541 ZNF582 ZNF777 ZNF830 ZSCAN26

Column: GBB-23-e12879-s002.xlsx-JAE-humanGENE
Genes (278): AADAC ABCA4 ABTB1 ACER3 ACOD1 ADAMTS2 ADH1A ADH1B AGBL1 AGMO AGO1 AGO3 AGO4 ALDOA ANKRD11 ANXA3 AP3D1 APOL1 ARAP1 ARHGAP20 ARID1B ARL14 ASB3 ASCC1 ASTN2 ATP10A ATP8B1 ATXN7 AUP1 B3GAT1 BACE1 BAIAP2L1 BICRA BMPER BRCA1 BRI3 BTN3A1 C19orf33 C1orf216 C20orf96 C21orf58 CAPSL CAPZA2 CBR3 CBX4 CCDC154 CCDC180 CCND2 CCT6B CD300LD CD6 CDH15 CFAP54 CHAC2 CLDND2 CLSPN CLTB CMTM5 CNDP1 CNGB3 CXorf65 CYBC1 DIP2A DLG1 DOC2A DOCK6 DOK1 DOP1B DUSP8 EFS EGFR ELOB EMX1 ENPP2 ERLEC1 EXOC6B FBXL4 FBXW11 FGD4 FIMP1 FJX1 FKBP1B FNDC1 FNDC3B FOSB FOXG1 FOXM1 FTCD FUS GARNL3 GDAP1 GDPD3 GNPTAB GPD1L GPR75 GPRC5C HEXD HIGD2A HIPK1 HIRIP3 HSF2BP HTRA2 IFNG IL18R1 IL25 IL2RG IL33R INO80E INTS13 ITGA9 ITGAM ITGAX ITIH1 IYD IZUMO4 KANK2 KANK3 KCMF1 KCNB1 KCNIP3 KCNJ10 KCNJ6 KCNMB1 KCNMB2 KIF26B KIF27 KLHL32 KLK4 KLRC1 KPNA4 KRT72 KRT73 LACTB2 LAMC3 LIG3 LOXL3 LRRC8B LSS MAL MBD3L1 MCM3AP MED12 MEGF9 MFGE8 MKRN2 MKRN2OS MLF2 MOB2 MOB3A MROH5 MRPL42 MRPS5 MS4A1 MS4A5 MTCH1 NARF NBR1 NECAB2 NLGN3 NOP16 NOP53 NSL1 NTRK3 NUP155 NUS1 OLFML3 OR10W1 OR2F1 OR2F2 OR52E8 OR56A3 PAQR3 PCNT PCSK2 PCSK9 PDCD2L PDCL3 PDE2A PFKFB4 PI16 PKD2L2 PLA2G7 PLEKHH3 PLPP2 PODXL2 POLR1D PPP4C PRDM14 PRKCZ PROM2 PRSS33 PRX PSAT1 PYCARD QNG1 RAB21 RAD51D RAF1 RHNO1 RLN2 RND2 RNF26 RPL5 RPTN RTN2 SARS1 SAXO2 SCAF11 SCN9A SERINC1 SGSM2 SH3PXD2B SHB SHISA5 SIRPA SLC22A17 SLC25A15 SLC26A9 SLC45A3 SLFN12 SLFN13 SNRK SNX1 SNX12 SOD2 SOX11 SPATC1L SPINT2 SPPL2A SRCIN1 SRM SRRM2 STARD10 STARD13 STARD7 STN1 STRA8 TAF2 TAOK2 TAX1BP1 TBATA TBX6 TCHH TEKT2 THOC2 THOC7 TLCD3B TLR2 TLX3 TM7SF3 TMEM106A TMEM219 TMT1A TNFRSF11B TRAM1 TRIM72 TULP3 UBA2 UBE2N UCN2 UNC13A UQCRC1 UTS2B VAT1 VTI1A WASF3 YBEY YPEL3 ZDHHC14 ZNF260 ZNF433 ZNF521 ZNF566 ZNF622 ZNF747 ZNF768 ZNF830 ZNF850

Column: GBB-23-e12879-s002.xlsx-JME-humanGENE
Genes (466): AASS ACSL6 ACVRL1 ADAD1 ADAMTS12 ADCY3 ADORA2B AIF1 AKAP19 AKIP1 ALDOA ALPL AMN1 AP3D1 AP4E1 APOC1 APOE APOM ARHGEF7 ARID1B ARL11 ARMCX5 ARRDC5 ASXL2 ATPAF2 ATRN AWAT2 BABAM2 BAG6 BAIAP2L2 BCKDK BCL11A BCL7C BCS1L BEST1 BHMT BHMT2 BKGD BLTP1 BNC1 BTNL9 BUD13 C16orf90 C1QTNF1 C2 C21orf58 C4B CACNA1E CALCRL CAMTA1 CBX4 CCDC185 CCNB2 CD109 CD46 CD47 CDC37 CDC42SE2 CDH20 CDK5RAP3 CDKAL1 CENPC CENPO CFAP95 CFAP97 CHIC2 CIMAP1B CIT CNOT9 CNST COPG1 COPZ2 CPLANE2 CPLX2 CRAT CRX CSF2 CSPG5 CTBP2 CTDSP1 CTF1 CTPS1 CUBN CYP21A2 CYP27A1 CYRIB CYTH3 DCLK1 DCUN1D5 DDN DEF8 DENND2B DHH DHX30 DLGAP2 DMAP1 DMP1 DNAH10 DNAH14 DNAH3 DOC2A DOLPP1 DOT1L DRC3 DRG2 DYNC2H1 DYNLL2 EBPL EHMT2 EIF3D EIF4G3 ENGASE EPN3 EPS8L2 ERBIN ERI3 FADS1 FADS2 FADS3 FAM114A1 FAM124B FBRS FBXL19 FBXL2 FBXO42 FBXO7 FBXW7 FEN1 FFAR4 FGF1 FGFBP3 FHL3 FIMP1 FNIP1 FOXJ1 FRAT1 FUS FUT9 GABRA2 GABRG1 GABRR3 GAK GATD1 GDF6 GDPD3 GGNBP2 GID4 GLP2R GLT8D1 GLUL GMIP GNB5 GNL3 GOLGA6D GPLD1 GPN1 GPR85 GPRASP1 GPRASP2 GPRASP3 GRM4 GUCA2B H1-10 H3-5 HAL HDAC9 HDGFL3 HECW2 HEYL HIRIP3 HMCES HMGCS2 HP1BP3 HSD3B7 HSF2 IDUA IER5L IL2 IL20RB IL21 IL3 INO80E IQSEC1 ITGAM ITGAX ITIH1 ITIH3 IZUMO4 JMY KAT8 KCNIP2 KCNJ4 KCNS2 KDELR3 KL KLHDC4 KLHDC8A KLHL23 KMT2D KMT2E KNG1 LGALS1 LPAR2 LPGAT1 LSAMP LTA4H LY6H MAFF MAGI2 MALSU1 MAN2A1 MANEAL MAP4 MAPK1 MEIKIN METAP2 MFSD6 MKRN2 MKRN2OS MMEL1 MMP27 MMP8 MMS19 MOB3A MORC2 MORF4L2 MRPL16 MRPL33 MTHFSD MYCBPAP MYH1 MYH8 MYRF NAB1 NCAPH2 NCK1 NCOA1 NCOR1 NDN NEK4 NEMP2 NIPAL1 NKAIN3 NOD2 NPM3 NPPA NRIP1 NRIP3 NT5DC2 NUAK1 NUAK2 OGA OR10V1 OR51V1 OR5M3 OR5M8 OR6K2 OR8D1 OR8D2 ORAI3 OSBP OXCT1 PALD1 PALS1 PARVG PATL1 PBRM1 PC PCCB PCDH7 PCNX1 PDXP PDZRN4 PEPD PEX11G PFKM PHF20 PHKG2 PI4K2B PI4KA PIGL PIGP PIKFYVE PIP5K1B PLA2G6 PLCD4 PLPP6 PNOC POLR1D PPP1R9A PPP2R2B PPP3CC PPP4C PRKAB1 PRKAG1 PRKN PRMT8 PRPF6 PRR14 PRRC2A PRSS16 PRSS36 PRSS53 PRSS8 PRXL2B PSMC4 PTCHD1 PTGER2 PTPA PTRHD1 PUDP PYCARD QTMAN RAB27A RAB27B RAB3IL1 RAF1 RAPGEF2 RAPGEF6 RASSF10 RBKS RBM18 RCBTB1 RELL1 RERE RHEBL1 RHOF RIPOR2 RMDN2 RNASE3 RNF111 RNF25 RSAD1 RSL24D1 RTN4 RYR2 RYR3 SAMD10 SCN1A SCO2 SCUBE2 SELENBP1 SERINC1 SERPIND1 SETD1B SGCD SH2D5 SH3BP1 SIGLEC10 SKAP1 SKAP2 SLC25A24 SLC25A4 SLC26A1 SLC34A2 SLC35G2 SLC39A14 SLC4A1AP SLC5A5 SMARCA4 SMARCC1 SNAP29 SNCA SNX20 SNX25 SOX11 SOX18 SP6 SPATA31H1 SPCS1 SPEN SPINK6 SPIRE2 SPMIP8 SPON1 SPTA1 SRCAP SSBP2 ST8SIA3 STAB1 STAG1 STK36 STK39 STN1 STX1B STX3 STX4 STX6 SULT1B1 SULT1E1 SUPT7L TAF1D TAGAP TALDO1 TBC1D16 TBX6 TBXAS1 TCF25 TEDDM1 TES TEX29 TIPE3 TLCD3B TMEM132D TMEM184B TMEM258 TMEM266 TMEM38B TMEM47 TMEM74 TMPRSS7 TMTC1 TNXB TP53INP2 TP53RK TRHDE TRIM72 TRPC4 TSPYL4 TSSK1B TTC3 TTC34 TTLL4 TUBA3C TUBB3 TWSG1 TYK2 TYMP UNC5B UQCC5 USB1 USP37 USP44 VAPA VCL VIL1 VKORC1 VLDLR VPS26C WDCP WDR75 YPEL3 ZBTB12 ZBTB40 ZDHHC23 ZIC5 ZMIZ2 ZNF112 ZNF142 ZNF226 ZNF233 ZNF276 ZNF319 ZNF35 ZNF395 ZNF491 ZNF512 ZNF512B ZNF629 ZNF646 ZNF668 ZNF689 ZNF827 ZNF85 ZSCAN12 ZSWIM7

Column: GBB-23-e12879-s001.xlsx-human_cc-human_gene_x
Genes (287): ABR ACBD4 ADAP1 ADCK2 ADCY5 ADGRL1 AFF4 AGO1 AK5 ALDH1A3 ALG3 ANKMY2 ANKRD17 AP3B2 APBB3 APLP1 APRT ARHGAP32 ASCL1 ASIC1 ASXL1 ATN1 ATP6V1G1 ATXN1 ATXN7L3 B4GALT3 B4GAT1 BAP1 BICRAL BMP7 BORA C11orf68 CACNA1B CACNB3 CALM2 CAMTA1 CAPN3 CAPNS1 CBX6 CCDC92 CCN3 CCND2 CDC37L1 CDH11 CDKN2AIP CENPN CEP170B CGN CHMP2B CIB2 CIC CIZ1 CLIP2 CLMN CLPTM1 CLSTN1 CLSTN3 CNOT4 CNPPD1 COL9A2 CSNK2A2 CSPG4 CTIF CUL7 CUX1 CYFIP2 DAPK3 DBN1 DDIAS DENR DESI2 DIP2C DNAJC18 DNASE2 DOCK1 DUSP8 E2F8 ECHS1 EFHD1 ELF2 EMC9 EML3 ERBIN FAM131A FASTKD3 FBXL7 FBXO2 FBXO48 FERMT2 FLRT3 FMNL1 FOXP4 GABRB3 GARRE1 GAS7 GDE1 GFUS GGA3 GGN GINS3 GLI3 GMDS GMEB2 GOT1 GPD1L GSE1 GTF3C2 HIC2 HPCAL1 HS1BP3 HSPB8 HTR7 HTT ILRUN INO80B INPP5E KAT6A KCNAB2 KCNJ10 KCTD17 KIF2A KIF3C KIF5B KIFBP KMT2A LAMA5 LAMB2 LOXL3 LTBP1 MAF1 MAML1 MAN1C1 MAP3K5 MAP7 MAPK8IP1 MAPK8IP2 MARCHF3 MBOAT2 MCEE MGST3 MIEF1 MIER2 MINDY3 MKRN1 MMADHC MPP2 MRPS27 MTCL2 MTMR4 MTX2 MVB12B MYH10 MYO5A NAA38 NAPA NAXD NBEA NCOA1 NDUFB5 NDUFS6 NEXN NFKBIB NIPSNAP2 NPR2 NPTXR OGFOD1 OGFR ORAI2 OSBPL11 P3H4 PACS2 PARP1 PCMT1 PCSK2 PDHX PEX2 PEX3 PFKL PHF24 PHPT1 PHYH PIAS4 PLEKHA6 PLEKHH3 PLEKHJ1 PLEKHM2 PLOD3 PLPP2 PLXDC1 POLR3H PPM1E PPME1 PRIM1 PRKACB PRKAR1B PRKCZ PRKD2 PRMT7 PRPF6 PSMB6 PTPN18 PTPN23 PURA RAB22A RAB40B RAB4B RAD51C RAP1GAP2 RAP1GDS1 RBM5 RGMB RIPOR2 RMI1 RNF38 RNF44 RPA3 RPS6KA5 RTN2 RUNX1T1 RUSF1 SARS1 SCAF8 SEH1L SETD2 SFN SFSWAP SGSH SGSM2 SH3GL2 SH3PXD2B SLC16A1 SLC30A9 SLC35B3 SLC41A3 SMCHD1 SMYD3 SNN SNX27 SORT1 SPEG SPINT1 SPTAN1 SQSTM1 SRPRB SSBP3 ST7L SV2C SYNGR1 SYNGR3 TAPBP TBC1D16 TBK1 TGFBR1 TM2D1 TMEM38B TMEM51 TOP2B TP53BP2 TPPP TRAM2 TROAP TSC1 TST TTC12 TTC17 TTLL12 TYRO3 UBE2E3 UBE2K UBE2Q1 UBP1 UBR7 UGP2 ULK2 USF2 USP54 VAMP2 VASN VAT1 VDAC3 VSTM2L YIPF3 YPEL3 ZBED4 ZFAND3 ZFYVE26 ZNF219

Column: GBB-23-e12879-s001.xlsx-human_cc-human_gene_y
Genes (287): ABR ACBD4 ADAP1 ADCK2 ADCY5 ADGRL1 AFF4 AGO1 AK5 ALDH1A3 ANKMY2 ANKRD17 AP3B2 APBB3 APLP1 APRT ARHGAP32 ARNT2 ASCL1 ASIC1 ASXL1 ATN1 ATP6V1G1 ATXN1 ATXN7L3 B4GALT3 B4GAT1 BAP1 BICRAL BMP7 BORA C11orf68 CACNA1B CACNB3 CALM2 CAMTA1 CAPN3 CAPNS1 CBX6 CCDC92 CCN3 CCND2 CDC37L1 CDKN2AIP CENPN CEP170B CGN CHMP2B CIB2 CIC CIZ1 CLIP2 CLMN CLPTM1 CLSTN1 CLSTN3 CNOT4 CNPPD1 COL9A2 CSNK2A2 CSPG4 CTIF CUL7 CUX1 CYFIP2 DAPK3 DBN1 DDIAS DENR DESI2 DIP2C DNAJC18 DNASE2 DOCK1 DUSP8 E2F8 ECHS1 EFHD1 ELF2 EMC9 EML3 ERBIN FAM131A FASTKD3 FBXL7 FBXO2 FBXO48 FERMT2 FLRT3 FMNL1 FOXP4 GABRB3 GARRE1 GAS7 GDE1 GFUS GGA3 GGN GINS3 GLI3 GMDS GMEB2 GOT1 GPD1L GSE1 GSTO1 GTF3C2 HELZ HIC2 HPCAL1 HS1BP3 HSPB8 HTR7 HTT ILRUN INO80B INPP5E JOSD1 KAT6A KCNAB2 KCNJ10 KCTD17 KIF2A KIF3C KIF5B KIFBP KMT2A LAMA5 LAMB2 LOXL3 LTBP1 MAF1 MAML1 MAN1C1 MAP3K5 MAP7 MAPK8IP1 MAPK8IP2 MARCHF3 MBOAT2 MCEE MGST3 MIEF1 MIER2 MINDY3 MKRN1 MMADHC MPP2 MRPS27 MTCL2 MTMR4 MTX2 MVB12B MYH10 MYO5A NAA38 NAPA NAXD NBEA NCAPD2 NCOA1 NDUFB5 NDUFS6 NEXN NFKBIB NIPSNAP2 NPR2 NPTXR OGFOD1 OGFR ORAI2 OSBPL11 PACS2 PARP1 PCMT1 PCSK2 PDHX PEX2 PEX3 PFKL PHF24 PHPT1 PHYH PIAS4 PLEKHA6 PLEKHH3 PLEKHJ1 PLEKHM2 PLOD3 PLPP2 PLXDC1 POLR3H PPM1E PPME1 PRIM1 PRKACB PRKAR1B PRKCZ PRKD2 PRMT7 PRPF6 PSMB6 PTPN18 PTPN23 PURA RAB22A RAB40B RAB4B RAD51C RAP1GAP2 RAP1GDS1 RGMB RIPOR2 RMI1 RNF38 RNF44 RPA3 RPS6KA5 RTN2 RUNX1T1 RUSF1 SARS1 SCAF8 SEH1L SETD2 SFN SFSWAP SGSH SGSM2 SH3GL2 SH3PXD2B SLC16A1 SLC30A9 SLC35B3 SLC41A3 SMCHD1 SMYD3 SNN SNX27 SORT1 SPEG SPINT1 SPTAN1 SQSTM1 SRPRB SSBP3 ST7L SV2C SYNGR1 SYNGR3 TAPBP TBC1D16 TBK1 TGFBR1 TM2D1 TMEM38B TMEM51 TOP2B TP53BP2 TPPP TRAM2 TSC1 TST TTC12 TTC17 TTLL12 TYRO3 UBE2E3 UBE2K UBE2Q1 UBP1 UBR7 UGP2 ULK2 USF2 USP54 VAMP2 VASN VAT1 VDAC3 VSTM2L YIPF3 YPEL3 ZBED4 ZFAND3 ZFYVE26 ZNF219

Column: GBB-23-e12879-s001.xlsx-mouse_cc-human_gene_x
Genes (258): AARS1 ABCF3 ABHD10 ACADSB ACSL6 ACTB ADAM15 AGO2 AJAP1 ALPL ANK1 ANKRD13B ANKRD28 ANXA6 APBA2 ARHGAP17 ARHGAP20 ARHGAP33 ARL6IP6 ARPP21 ASCL2 ATL1 ATP6V0B B3GALNT1 BAP1 BASP1 BCL11A BIN1 BLTP2 BMP7 BRINP1 C1QL1 CA7 CACNA1G CACNA1H CAMK1D CAMK2B CARM1 CBFA2T2 CC2D1A CCKBR CD40 CD82 CDC37 CDH8 CDKL3 CFL2 CHID1 CHRNA3 CHRNA4 CHRNB4 CHST1 CIT CNOT9 CNPPD1 COBLL1 COTL1 CPE CPQ CRY1 CTDP1 CYP7B1 DAXX DENND4B DGAT2 DHX35 DNAJA4 DNAJC14 DNLZ EBAG9 EED EGFLAM EHMT2 EIF4E3 EIF4G2 EN2 ENG EPHA4 EPHA8 ERC1 ERGIC1 FADS1 FAM110B FAM131B FAN1 FBXL20 FBXO11 FBXW7 FMNL3 FXR2 GAMT GAS2 GLTP GNG11 GORASP1 GPR153 GPR176 GPSM1 GPX7 GRAMD1A GREB1 GRIK5 GSX1 GTF3C1 GYS1 H2AZ1 HDAC5 HID1 HLF HNRNPA2B1 HOXA5 HOXD13 HRH3 HSD3B7 IFT25 IFT81 IGFBP2 KANSL3 KCMF1 KCNB1 KCNF1 KCNH7 KCNJ4 KCTD15 KCTD17 KHDRBS3 KIAA0930 KLHDC3 KLHL28 KLK4 KSR1 LAMTOR5 LHX9 LLGL1 LRRC14 LRRC4 LRRC73 LYPD4 MAFB MAGI2 MAP4 MAP4K3 MBD6 MED12L MICAL1 MLEC MME MOSMO MTHFD2L MTNAP1 MYO5B NAPA NBEA NBL1 NDFIP1 NDRG2 NECAB2 NGRN NKAIN1 NKX2-2 NOG NPTX2 NSD2 NT5DC3 NTF3 NTPCR OGG1 ORC4 P2RX4 P3H4 PABPC4 PACS2 PAK5 PCSK2 PHF1 PHLDA3 PHYHIP PLK2 PLK5 PLXDC1 PLXNA4 PMPCA PMPCB POU3F3 PPP1R14C PRPH PSD2 PTCHD4 PTGDS RAB27A RAB33B RAB6B RABEP2 RALA RAMP1 RASD2 RASSF7 RGMA RHOG RIPOR1 RND2 RTKN RUNDC1 SAMD14 SCAF8 SCARF2 SCN1B SDC2 SDC3 SDHAF2 SFXN3 SH3BP1 SH3BP5 SH3GLB2 SHC3 SHKBP1 SIAH1 SLC13A3 SLC1A6 SLC22A23 SLC35A4 SLC6A11 SLC7A10 SMG7 SORCS1 SPATA18 STX1B SUPT3H TBC1D10A TCF15 TIMM9 TLE2 TMC6 TMEM119 TMEM184B TNPO1 TOMM40L TPMT TPPP TPRA1 TTC13 TTC21B TTC3 TTC9B TUBA8 UBE2E1 UBE2E2 UBL3 USP13 VARS1 VIL1 WASF1 WNK2 WNT7A ZBTB47 ZFP41 ZNF395 ZSCAN26

Column: GBB-23-e12879-s001.xlsx-mouse_cc-human_gene_y
Genes (257): AARS1 ABCF3 ABHD10 ACADSB ACSL6 ACTB ADAM15 AGO2 AJAP1 ANK1 ANKRD13B ANKRD28 ANXA6 APBA2 ARHGAP17 ARHGAP20 ARHGAP33 ARL6IP6 ARPP21 ATL1 ATP6V0B B3GALNT1 BAP1 BASP1 BCL11A BIN1 BLTP2 BMP7 BRINP1 C1QL1 CA7 CACNA1G CACNA1H CAMK1D CAMK2B CBFA2T2 CC2D1A CCKBR CD82 CDC37 CDH8 CDKL3 CFL2 CHID1 CHRNA3 CHRNA4 CHRNB4 CHST1 CIT CLCC1 CNOT9 COBLL1 COMTD1 COTL1 CPE CPQ CRY1 CTDP1 CYP7B1 DAXX DENND4B DGAT2 DHX35 DHX40 DNAJA4 DNAJC14 DNLZ EBAG9 EED EGFLAM EHMT2 EIF4E3 EIF4G2 EN2 ENG ENKD1 EPHA4 EPHA8 ERC1 ERGIC1 FADS1 FAM110B FAM131B FBXL20 FBXW7 FLVCR2 FMNL3 FXR2 GAMT GAS2 GLTP GNG11 GORASP1 GPR153 GPR176 GPSM1 GPX7 GRAMD1A GRIK5 GSG1 GSX1 GTF3C1 GYS1 H2AZ1 HAPLN3 HDAC5 HDGFL3 HID1 HLF HNRNPA2B1 HOXD13 HRH3 HSD3B7 IFT25 KANSL3 KAZALD1 KCMF1 KCNB1 KCNF1 KCNH7 KCNJ4 KCTD15 KCTD17 KHDRBS3 KIAA0930 KLHDC3 KLHL28 KLK4 LHX9 LLGL1 LRRC14 LRRC4 LRRC73 MAFB MAGI2 MAP4 MAP4K3 MBD6 MED12L MICAL1 MLEC MOSMO MTHFD2L MTNAP1 MYO5B NAPA NBEA NBL1 NDFIP1 NDRG2 NECAB2 NGRN NKAIN1 NKX2-2 NOG NPTX2 NSD2 NSUN7 NT5DC3 NTF3 NTPCR OGG1 OR1B1 OR52W1 ORC4 P2RX4 P3H4 PABPC4 PACS2 PAK5 PCSK2 PHF1 PHLDA3 PHYHIP PLEKHO2 PLK2 PLK5 PLXDC1 PLXNA4 PMPCA PMPCB POU3F3 PPP1R14C PRPH PSD2 PTCHD4 PTGDS RAB27A RAB33B RAB6B RABEP2 RALA RAMP1 RASD2 RASSF7 RGMA RHOG RIPOR1 RND2 RTKN SAMD14 SAYSD1 SCAF8 SCARF2 SCN1B SDC2 SDC3 SDHAF2 SH3BP1 SH3BP5 SH3GLB2 SHC3 SHKBP1 SIAH1 SLC17A8 SLC1A6 SLC22A23 SLC35A4 SLC6A11 SLC7A10 SMARCA4 SMG7 SORCS1 STC2 STX1B TBC1D10A TIMM9 TLE2 TMC6 TMEM119 TMEM184B TMEM198 TMIE TNPO1 TOMM40L TPMT TPPP TPRA1 TRMT11 TTC13 TTC21B TTC3 TTC9B TUBA8 UBE2E1 UBE2E2 UBL3 USP13 VARS1 WASF1 WNK2 WNT7A ZBTB47 ZFP41 ZNF395 ZNF777 ZSCAN26

Column: GBB-23-e12879-s001.xlsx-human_thal-human_gene_x
Genes (281): ABCA1 ABCA2 ABR ACTN1 ADAM23 ADAMTS5 ADCY6 ADRA1D AGAP1 AGO1 AIF1L AKT3 ALG3 AMIGO2 ANAPC1 ANKMY2 ANKRD17 AP2A2 APLP1 ARAP1 ARAP3 ARFGAP1 ARHGAP35 ARHGAP5 ARHGEF40 ARID1A ARL4D ARRB2 ASS1 ATXN7L3 AXIN1 BACH2 BAD BAIAP2 BBLN BCS1L BMPR1B BRD1 BRD3 C6orf89 CAMSAP2 CARM1 CBX6 CCDC88A CCDC92 CDC42EP1 CDH11 CDH3 CDR2L CEBPB CELSR2 CEP170B CHD7 CHST3 CKAP2L CLIP2 CLMN CLSTN1 CLSTN3 CLTB CMIP CNPPD1 COL6A1 CRLF1 CRYL1 CSNK1A1 CTBP2 CTNND1 CTU2 CX3CL1 DAPK3 DBN1 DCTN1 DCUN1D4 DDR1 DGKZ DNAAF5 DNAJB5 DNM1 DNMT3B DPYSL2 DVL1 EFEMP2 EFNB2 ELOVL6 EMID1 EMP1 ENAH ENPP2 EPC2 EPHA10 EPHB4 EPN1 ETV5 FADS2 FAM131A FAM13B FAM219A FAM53B FASTK FMNL1 FOXF1 FOXN3 FRS3 GAB1 GABARAPL1 GAL GAS7 GGCT GIPC1 GJA1 GJC1 GNA11 GPC1 GPHN GPRC5C GRIK3 GTF2A1 GTF2IRD1 HMMR HOXA1 HSPG2 HTT ICAM1 IDE IGFBP7 INTS11 INTS9 ITIH5 KAT6A KDM5B KDR LAMB2 LARP6 LASP1 LHX4 LIG4 LIN37 LMNB1 LPIN1 LRP1 LRP4 LRRC58 LTAP1 LTBP1 MAN1A2 MAP3K5 MAP3K9 MAP7 MAP7D1 MARK1 MED13L METTL6 MEX3A MLEC MTARC2 MTCL2 MUS81 MXD4 MXRA8 NAB2 NCOA1 NCOR1 NDN NRBP1 NTAQ1 OGFOD1 OTOG PACS2 PAFAH1B1 PAXIP1 PCMT1 PFKFB4 PHF19 PI4KA PKN2 PKP4 PLEC PLEKHH3 PLEKHJ1 PLXND1 PNPLA6 POC5 PPP2R5C PRIM1 PRKCSH PRMT2 PSMC4 PSMD11 PTK7 PTPN23 PTPRN2 PUM2 PYROXD2 RAB11FIP5 RAB30 RAB40B RARG RBFOX2 RBM5 RBP1 RDX RECQL RGL1 RHOQ RIPOR1 RNF130 RNF44 RRBP1 RTN2 RYBP SALL1 SCD SCRIB SDC4 SEMA4G SH2B1 SH2D3C SH3BGRL3 SH3BP4 SH3GLB2 SIK3 SKIC2 SLC15A4 SLC1A1 SLC25A23 SLC41A3 SLC7A14 SMTN SNN SPEG SRCAP SSBP2 SSBP3 STARD3 STK10 STX5 STXBP2 SYT2 TAB2 TACC2 TBC1D7 TCF7L1 TCF7L2 TESK1 TGFBR1 THSD4 TIAM1 TIMP2 TLE4 TLK2 TMEM8B TMT1A TPP2 TROAP TSLIG1 TTC3 TUBGCP4 TXNDC11 UCHL5 VAMP2 VPS13A VPS16 WAC WDFY3 WDR26 WDR6 WDTC1 WLS WNK2 XPO5 XPO7 YPEL5 ZBTB17 ZC3H3 ZCCHC14 ZDHHC12 ZFAND3 ZNF423 ZNF558 ZNF7
